Paper: PMC11099031
Gene lists read by software from the paper's tables and supplementary files (Rummagene). Names were converted to human gene symbols, whatever the organism studied; row order is not kept.

Column: 42003_2024_6282_MOESM2_ESM.pdf-0-Marker
Genes (11): CD14 CD19 CD27 CD38 CD40 CD69 CR2 CXCR5 MME PTPRC SDC1

Column: 42003_2024_6282_MOESM2_ESM.pdf-1-Marker
Genes (9): CCR7 CD14 CD19 CD27 CD38 CD69 CXCR5 PTPRC SELL

Column: 42003_2024_6282_MOESM2_ESM.pdf-2-Marker
Genes (9): CD14 CD19 CD24 CD27 CD38 CD40 CD5 CD86 PTPRC

Column: 42003_2024_6282_MOESM4_ESM.xlsx-Figure_4-Unnamed_2
Genes (41): AICDA BANK1 BCL6 CCR7 CD14 CD19 CD22 CD27 CD38 CD3D CD40 CD69 CD79A CD83 CD86 CR2 CXCL8 CXCR4 CXCR5 FAS ITGAX JCHAIN MCM4 MKI67 MME MS4A1 MYBL2 MYD88 NFKB1 NFKB2 PPIB PRDM1 PTPRC SDC1 SELL TGFB1 TLR2 TLR4 TNF TNFRSF13C ZEB2
